Paper: PMC9238072 (part 1 of 3)
Gene lists read by software from the paper's tables and supplementary files (Rummagene). Names were converted to human gene symbols, whatever the organism studied; row order is not kept.

Column: 12915_2022_1349_MOESM2_ESM.xlsx-Table_S2_hearing_difficulty-Unnamed_1
Caption: After filtering, in the normal hearing group there were 18,**2**  Additional file 2: Table S1. Self-reported ethnicity in the chosen participants. Table S2. Outlier genes with a high variant loads and genes with extreme SLP values from the burden analysis. Table S3. Genes reported to underlie hearing loss in humans and/or mice. Table S4. Highly variable genes. Table S5. Variant classifications in order of impact (high to low). Table S6. GO term analysis. Table S7. ToppGene analysis. Table S8. Expression and classification of clustered genes from the heatmap. Table S9. Protein-coding genes and microRNAs used in this study
Genes (619): OR2D3, EFNA3, HEATR1, GNRH2, IL17RD, KRTAP10-9, ANKRD60, FOXL3, SERPINB11, ZNF101, DNAAF1, DRC1, PRR9, PLEKHH1, HHAT, ZNF880, IGFBP3, ZACN, FBXW8, EPHB6, JAKMIP3, PSMA7, LMO7, SIK3, KRT33B, BRCA2, DPP4, IFT70A, SLC8A3, PARP15, ARSA, MBD2, SULT1A2, DNPEP, CAPN9, FAM228B, ZSWIM6, C4orf33, NOB1, NRDC, SVOPL, ATG101, CABP1, ACADL, DCHS2, SULT6B1, ABCB5, NOC3L, PDLIM5, KIF20B, DNAH12, CLCA2, KMT2E, TOR1B, DZANK1, FAM217A, CCHCR1, DOCK9, TM6SF1, RUNX3, ADAMTS5, OR11G2, DMAC1, ADAMTS2, HLA-DPB1, ELN, DBI, HYDIN, SPTAN1, ENTR1, CCDC33, OR3A1, MYO5A, RRP9, SMPD1, FRMD4B, OR6C74, SNAPC3, LCNL1, MDC1, TGFBR1, DDX51, PDE11A, LOXHD1, ZNF367, DNAH14, RSPH6A, TIAM2, TTC3, NCAPD2, SPRR1A, GAB4, CLIP1, DHFR2, GLT6D1, PRUNE2, ULK3, LAMTOR5, CD5, VPS13B, CFAP77, CCDC92, GSDMB, RGL4, VPS11, KIR3DL1, UBTF, KRT5, MARCHF7, HSPG2, WDR64, NFKB2, STK39, DMRTB1, WDR46, MPHOSPH10, KRT72, DNAH5, MMP8, DNAH11, LRP8, MYOF, RBM19, BRME1, CIMIP1, TCIRG1, FOLR3, ITSN2, TLR5, SUN5, DHX58, ADAMTSL1, FHIP2B, MOB3C, MYH7B, MEX3C, SPATA31A6, SLCO1C1, ANXA11, TMED5, FAM81A, ACSM3, HMSD, NT5DC2, MCM3AP, NDC80, DHX33, ZNF23, OR5H6, ENOSF1, EPS8L1, LRRC15, WASHC1, RPS23, MEDAG, CIMAP2, BNIP5, AAK1, TYW1B, UBASH3A, USP35, AP5Z1, SLAMF8, ESYT1, KRT76, LAMB2, SH3YL1, PLCL1, P2RX7, ECH1, TPPP2, GJB2, COL11A1, RNF213, STK36, AIPL1, ZRANB2, CTSO, MYH15, AMPD1, C6orf132, TRAK2, ITIH5, ARHGEF28, FOXM1, GCAT, PKDCC, MRPS31, CALHM6, TRPC4, TNRC6A, DOCK6, COL11A2, ANP32E, DYNC2I2, ODAM, CETP, POMZP3, NDUFV3, KRT32, TMEM216, OBSL1, CDK11A, NTRK1, SYNJ1, RNF39, HLA-E, CCDC7, ACSM1, RIT2, MARCHF2, TYK2, C1orf105, MCPH1, OR10X1, CCDC87, GASK1A, EVC, DCAF4, PRSS48, PM20D1, FAM184B, DNAH3, CCDC50, ATP2C2, ZP1, RBM23, VPS13C, UMODL1, BARX1, TMEM87B, ARHGAP17, WASHC2A, OR5AU1, SLC26A5, HOXA1, SDCBP2, IGSF3, PDZRN4, PCDH15, PIWIL3, MAPT, LRP2, KRT83, OTOGL, LSS, FNDC3A, CHRNA10, GPR152, POLR1G, OR1F1, CLEC7A, FBN3, CDH11, MS4A12, NOP53, ACSS2, ULK4, FOXD4L3, TSEN54, OR5A2, GUCA1C, KHDC1, DHX34, MADD, ACAT2, TCN2, CDC42EP1, USP29, ABCC10, KIF21A, GGA2, ATG9A, OR2L8, SAXO2, CSMD3, SLCO1B3, ASPSCR1, ZNF544, FBXO11, FKBP2, ETFB, CISD3, PNPO, ODAD2, PDZD7, RHCG, RGPD3, MYOM1, LIPF, ZNF45, ATAD3C, SVEP1, LILRB2, KIAA0040, AP3B1, GPRIN3, EFNA4-EFNA3, CMYA5, FKBP15, SPINK5, SZT2, SLCO1B3-SLCO1B7, OR51B5, NPS, IMMT, PRR18, SPATA32, OR10Z1, TCF7L1, AP1G1, NDUFB10, TTC22, WDR72, PYGB, VARS2, SPEG, ZFPM1, CERS2, JAG1, PSORS1C1, LENG9, LAMA4, ADCY4, GRIP2, UBE3B, ACAA1, KATNIP, RREB1, C3, C5orf46, ACAD8, MYH14, CHMP4A, SPAG17, SAMSN1, MYO19, ANKRD33, NXNL1, BCL6B, TIMELESS, KAT5, RD3L, HUS1B, KLF14, IQCB1, DUOX2, ZNF804A, SIRT5, EML3, AXDND1, PARP4, ETFA, SPPL2C, ASPM, HABP2, MCM10, CCDC183, CRISP3, CYP2D6, SDF2L1, INCENP, EPHX1, DENND2B, MYO6, CNTF, APOL4, IL17RB, DCDC2, HTT, MROH2B, CRHR2, SIGLEC10, CCDC66, HRC, ADPRHL1, FANK1, APOB, MAFA, ITGB7, OR8I2, TMPRSS9, L3HYPDH, XYLT1, TYR, AHNAK2, FSCN2, CELA1, SLCO1B1, MYH4, NFXL1, CLTCL1, PPL, ABCC6, PRAG1, SEMA5B, MS4A5, FUT2, GRIN3A, TGIF1, TUBD1, EDRF1, FBLIM1, OR4X1, SLC39A6, AKR1A1, SLC6A18, GNAL, PCK1, TNS3, CHMP4C, ADO, CLIC5, ACTN3, TRPM1, RASIP1, MCC, NOC2L, TNIP3, MAP3K1, TXNDC5, NUCB1, NTAQ1, RPGRIP1L, TUBGCP6, TEKT4, MRGPRX3, MRPL38, C19orf53, KRT13, NPNT, GOLGA3, MARCHF8, SLC6A7, GLDC, LRRIQ1, IL1A, GPAT3, LRRN4, OR52W1, NKAPL, BCL2A1, ADRA1A, MLH3, GIGYF2, L3MBTL3, CNDP1, PRF1, COMP, NEB, TMEM52, ITGB4, ICA1, ASL, CHPT1, ELAPOR1, DRC2, CYP1B1, POU4F2, ARRDC4, STKLD1, POLE4, CYBA, OR5AR1, NPSR1, SLC5A9, ACTR1B, CAPN2, NPHS1, RPL29, FAM194C, CYP2A7, KIF24, OR5A1, ZRANB1, OR8H2, VWA8, INTS15, CCDC18, MROH6, ANKRD53, CUL7, AFG2B, DSPP, COG1, NPC1, CCDC191, MAGI1, USP6, DCDC2B, ACOT4, UGP2, TMC1, TP53I13, GTPBP3, MEGF9, MUC22, PPAN, RAB38, SEPTIN4, GSTZ1, AVPI1, MEOX2, CYP21A2, RTCB, SMPDL3A, OR5AK2, DCTN4, LCE1F, CFAP91, CNTNAP3, OR5M10, LOC114841035, UNC93A, B3GLCT, MYLK, CHIT1, TBC1D5, FAM171B, TRMU, THSD7A, KBTBD8, FLNB, SLC35G6, DCAF12, CIRBP, CLDN5, HPF1, PCDHB13, IL7R, SYNE1, DTNBP1, CEP295, HERC1, IFITM2, CNOT12, ISX, SLC26A3, OR8U3, NLRC5, OR9Q2, CACNA1S, MYO5B, TEX47, LGR6, SFRP1, FZD1, SEPTIN12, ZNF142, SUN2, CATSPERH, L1TD1, PLCG2, LBP, HOXD9, BSN, RGPD4, PNN, FYB2, SLC4A3, ADGRV1, SERPINB8, CGB7, CRLS1, ABR, PTPRQ, FERMT1, ZBBX, NEDD4, PPP6R2, OR5M11, TCHH, SPATA6, IRGC, NRAP, LOXL4, EXPH5, NBPF9, ACADS, TRPC1, LENG8, PLXNA4, ARSG, SLC2A8, CMA1, IRAG2, SNX19, TMC7, IRAG1, NOD2, TVP23B, ANO7, HDLBP, WNK1, PTDSS1, C9orf72, RAB44, FER1L6, POLRMT, TAS2R13, DDX27, PCSK9, RGS9BP, ZMYND12, PCDHB4, INPP5B, HSPA1L, UBXN11, TMEM185B, RESF1, OR56B1, PIGC, PRPS1L1, ATP13A5, PPAN-P2RY11, CEACAM18, TMPRSS13, CFAP100, RIOK2

Column: 12915_2022_1349_MOESM2_ESM.xlsx-Table_S2_hearing_difficulty-Unnamed_2
Genes (617): SULT6B1, PRAG1, FAM184B, ZNF804A, FBLIM1, KRT83, MEX3C, HLA-DPB1, CFAP100, CIMAP2, ITGB7, UBXN11, PRSS48, CISD3, CERS2, LIPF, THSD7A, EVC, CHIT1, SLCO1B3, BRME1, PNPO, GPRIN3, SLC8A3, PRR9, DCAF12, OR2D3, OR5A2, RESF1, UBE3B, CYBA, UBTF, NDUFB10, CSMD3, ZMYND12, NXNL1, TIMELESS, NPC1, PPP6R2, FZD1, OR8H2, FOXD4L3, OR5AK2, OR5H6, ATP2C2, LAMB2, PM20D1, OR5M10, NFXL1, MROH2B, ACAD8, LENG8, TEX47, APOB, NEB, POLR1G, FRMD4B, DNAH3, PNN, ZRANB1, CCHCR1, SMPD1, CIRBP, NEDD4, CLDN5, BARX1, ZACN, SLC26A3, VWA8, NPSR1, ACTR1B, CHPT1, B3GLCT, ZNF45, ATP13A5, CNOT12, OR2L8, DMAC1, HDLBP, KHDC1, ULK3, CLIP1, INPP5B, ADAMTS5, CYP1B1, ADRA1A, CLTCL1, CYP21A2, ZNF544, LAMA4, MUC22, VARS2, TRMU, FHIP2B, GLT6D1, USP29, ARHGAP17, ESYT1, ACSM1, RUNX3, BNIP5, EPHX1, PSMA7, OR5AR1, RPL29, VPS11, MRPL38, OR3A1, CUL7, RRP9, SPINK5, ITGB4, CIMIP1, SVEP1, AMPD1, ARRDC4, MYOM1, MYH14, EFNA3, CRHR2, SIGLEC10, SLC6A18, WDR64, FAM81A, TMPRSS9, GJB2, CELA1, PTPRQ, TRPM1, LRRN4, NPS, COL11A2, MEDAG, TP53I13, GNAL, TCHH, RPS23, C3, MADD, USP6, L3MBTL3, SLAMF8, PSORS1C1, UBASH3A, C4orf33, WASHC2A, IL17RD, NOB1, OR8U3, RTCB, SLC2A8, TTC3, KRT76, MCC, AP1G1, HYDIN, TCF7L1, RNF213, ASPSCR1, LSS, SPRR1A, RGS9BP, NCAPD2, TRPC1, ANKRD33, TMEM216, ZFPM1, ADAMTSL1, PLCG2, NRDC, DZANK1, CRLS1, PDE11A, ADCY4, OR5A1, OTOGL, MYLK, ACSM3, ZRANB2, CCDC33, GOLGA3, STK36, ZSWIM6, ENOSF1, HABP2, OR56B1, SNX19, CCDC92, POLE4, CAPN9, ADPRHL1, AVPI1, KAT5, APOL4, RBM19, KRT33B, TYK2, PDZRN4, DRC1, IFT70A, ELAPOR1, GAB4, CETP, DENND2B, ATAD3C, ITSN2, OR51B5, CCDC191, OR5AU1, C5orf46, FUT2, POMZP3, MYH4, SLC4A3, NUCB1, TMED5, HOXD9, NDC80, ANO7, WDR72, TPPP2, KBTBD8, PDZD7, KIF20B, RAB44, DNAAF1, PLEKHH1, OBSL1, RIOK2, ETFA, GASK1A, KRT72, PCK1, PRF1, ADO, AIPL1, WNK1, COMP, AKR1A1, TNS3, MS4A5, CHMP4C, SPEG, BCL6B, LMO7, LGR6, EXPH5, TSEN54, MYO5B, MDC1, DPP4, NOD2, FKBP2, DOCK6, MLH3, PARP15, LRP2, NOC2L, PPAN, ACTN3, PKDCC, OR11G2, HTT, MARCHF8, ACADS, MYH7B, EPS8L1, DNAH14, VPS13C, SLC35G6, HRC, RGL4, TOR1B, AP5Z1, LRRC15, ACSS2, RAB38, PRUNE2, FBXW8, MCPH1, ODAM, LRP8, C9orf72, CMYA5, MYO5A, GGA2, SPATA32, GPAT3, DCTN4, HERC1, ABR, MMP8, CNDP1, ZP1, SEPTIN12, CEACAM18, ACAA1, MYO6, GSDMB, COL11A1, OR52W1, PLCL1, OR1F1, DHX34, MYH15, SIK3, TMEM185B, SLC26A5, FER1L6, P2RX7, ETFB, RBM23, KRT32, SZT2, GIGYF2, JAKMIP3, POLRMT, AAK1, FLNB, FYB2, PCDH15, PCSK9, CLIC5, IL7R, MYO19, OR4X1, CFAP91, SPATA31A6, ABCB5, ZNF880, LBP, CYP2A7, CHMP4A, FANK1, ABCC10, ODAD2, SPAG17, ECH1, OR9Q2, SERPINB11, MAPT, NOP53, USP35, LENG9, MAP3K1, MCM10, ELN, KMT2E, TNRC6A, FKBP15, IRAG1, ENTR1, TYR, DNAH5, CTSO, KIF21A, MYOF, EDRF1, UMODL1, ANKRD60, ATG101, DDX27, CCDC7, HUS1B, CABP1, TXNDC5, MARCHF7, RHCG, AHNAK2, OR6C74, IGSF3, DNPEP, RGPD3, OR5M11, DYNC2I2, FOXL3, HSPG2, TGFBR1, ANP32E, IQCB1, AP3B1, LCE1F, CCDC50, ACAT2, NDUFV3, BRCA2, GLDC, PTDSS1, CYP2D6, CEP295, LILRB2, CACNA1S, CDH11, FOLR3, ICA1, SERPINB8, RREB1, C6orf132, CHRNA10, PRR18, DSPP, CNTF, PDLIM5, NPNT, HPF1, PIGC, TM6SF1, STK39, ASL, CAPN2, RPGRIP1L, WASHC1, CLEC7A, UNC93A, SH3YL1, INCENP, DCAF4, GSTZ1, MAFA, OR8I2, TBC1D5, SUN2, IFITM2, ATG9A, FAM217A, AXDND1, VPS13B, CD5, CATSPERH, ACOT4, CMA1, GTPBP3, MROH6, GUCA1C, CCDC18, TCN2, FAM194C, CLCA2, SAMSN1, NBPF9, TMPRSS13, MRGPRX3, STKLD1, NT5DC2, JAG1, SUN5, RASIP1, NKAPL, ABCC6, TNIP3, DHX58, ZBBX, TMEM52, FNDC3A, SFRP1, RIT2, DBI, SLC39A6, ZNF101, GNRH2, LAMTOR5, ISX, HHAT, ITIH5, SLCO1B1, KIAA0040, INTS15, CGB7, KRT5, HMSD, NRAP, SLCO1C1, CCDC87, ARSG, TTC22, MEGF9, OR10X1, DHX33, BSN, AFG2B, SPATA6, NTAQ1, DDX51, PRPS1L1, LOXL4, TEKT4, SEPTIN4, LRRIQ1, CDC42EP1, TUBD1, TLR5, ADGRV1, KRT13, FBXO11, EPHB6, PPAN-P2RY11, DOCK9, IL1A, ULK4, TRAK2, PPL, ZNF367, CRISP3, DUOX2, ZNF23, TMC7, GRIP2, MPHOSPH10, ZNF142, SAXO2, GPR152, DNAH12, SLC5A9, RGPD4, DCDC2, ARHGEF28, SDCBP2, PIWIL3, TVP23B, PCDHB13, SDF2L1, COG1, DMRTB1, CCDC183, PCDHB4, MEOX2, FAM228B, POU4F2, FBN3, C1orf105, IMMT, DCHS2, LCNL1, MOB3C, IRGC, CDK11A, LOXHD1, EML3, SMPDL3A, KLF14, CNTNAP3, SEMA5B, SLCO1B3-SLCO1B7, GCAT, NPHS1, SYNE1, SIRT5, IRAG2, ASPM, MS4A12, TGIF1, XYLT1, MBD2, TYW1B, PLXNA4, TMC1, DTNBP1, L3HYPDH, MAGI1, TCIRG1, TUBGCP6, SVOPL, PYGB, DRC2, NFKB2, SULT1A2, RNF39, KIF24, NLRC5, CALHM6, ACADL, UGP2, ADAMTS2, FOXM1, CFAP77, NOC3L, SLC6A7, FERMT1, ANXA11, HOXA1, MCM3AP, C19orf53, IL17RB, WDR46, FSCN2, MRPS31, ARSA, HEATR1, PARP4, SPTAN1, CCDC66, SYNJ1, KATNIP, RSPH6A, KRTAP10-9, KIR3DL1, TAS2R13, BCL2A1, SNAPC3, DCDC2B, TRPC4, IGFBP3, FAM171B, SPPL2C, HSPA1L, GRIN3A, TMEM87B, ANKRD53, DNAH11, NTRK1, DHFR2, HLA-E, MARCHF2, L1TD1, OR10Z1, TIAM2, RD3L

Column: 12915_2022_1349_MOESM2_ESM.xlsx-Table_S2_hearing_difficulty-Unnamed_3
Genes (225): OR8H2, KRT33B, CETP, KBTBD8, UBASH3A, GPAT3, MADD, KRT40, RHCG, RNF39, DNAH12, DPP4, WASHC1, AARS1, ABR, GJB2, CNOT12, HHAT, L3HYPDH, CRLS1, TJAP1, ISX, HTT, LMO7, BRCA2, PCDHB4, ITSN2, CHRNA10, ZNF880, MEOX2, TRPM1, TTC3, UNC93A, MYH14, PDLIM5, OR8I2, SAMSN1, CAPN9, SLC26A3, HERC1, EFNA4-EFNA3, ADPRHL1, CMYA5, NDUFB10, C1orf105, UBE3B, LOXHD1, MYO19, ANO7, TOR1B, KRT76, CUL7, PRUNE2, C6orf132, OR8U3, YJU2B, DHX34, SLC9A8, CLIP1, ADAMTS5, ITIH5, ADAMTS2, OR5M11, NTRK1, FKBP2, DCTN4, LBP, CNTF, SEPTIN4, DMRTB1, CLIC5, NUCB1, LILRB2, FNDC3A, HDLBP, DHX58, CHMP4C, GTPBP3, COL9A3, GRIN3A, XYLT1, SLC2A8, KATNIP, RPGRIP1L, COMP, NOD2, SLAMF8, DYNC2I2, P2RX7, MALRD1, ESYT1, MDC1, CALHM6, BTBD2, RNF213, ODAD2, VWA8, NOC2L, LCE1F, SIGLEC10, MCM10, FKBP15, ZSWIM6, NDUFV3, SIRT5, TEKT4, SNAPC3, HABP2, CLTCL1, CYP2A7, PDE11A, EFNA3, JAG1, TMC1, DOCK9, GNAL, STKLD1, SVEP1, SLC17A4, HSPG2, STK36, MYH7B, FAM81A, AFG2B, ANKRD53, PRPS1L1, ARSA, TTC22, RRP9, ARHGAP17, PLCG2, SYNE1, INTS15, RREB1, ZNF367, ZNF101, SPEG, DACH1, GPR152, TYK2, KIF21A, LOC114841035, C9orf72, UBTF, RD3L, OTOGL, FAM184B, TP53I13, THSD7A, CFAP206, TBC1D5, ACAA1, MARCHF8, BRI3BP, TGFBR1, FANK1, TCIRG1, MYO5A, MRGPRX3, MYLK, NIPA1, PNPO, FHIP2B, COL11A1, TNRC6A, BARX1, TLR5, ACAD8, CACNA1S, NXNL1, NPS, BSN, FOXD4L3, TMPRSS9, ATP13A5, LSS, FOXM1, IQCB1, PRDX5, SDF2L1, ELMO3, MAFA, FBXO11, ZRANB2, MRPL38, CCDC7, ASPM, BRME1, PRF1, ELN, MARCHF7, DCDC2B, C3, GOLGA3, LAMB2, ITGB7, MYO5B, SZT2, GLT6D1, SLC8A3, ETFA, DNAH3, FSCN2, SUN2, ATP2C2, MYO6, NOP53, ATG9A, IRGC, RGPD3, TM6SF1, PKD1L3, AKR1A1, DNAAF4, ME3, ZAN, CCDC87, ATP10A, CCHCR1, TTN, OR5M10, SLC26A5, NBPF9, KMT2E, MMP8

Column: 12915_2022_1349_MOESM2_ESM.xlsx-Table_S2_hearing_difficulty-Unnamed_4
Genes (223): SLAMF8, TLR5, NXNL1, PKD1L3, SLC8A3, CAPN9, MADD, TGFBR1, TMC1, C9orf72, ATP10A, TNRC6A, STK36, DOCK9, BSN, ZRANB2, CFAP206, FANK1, SLC2A8, ARHGAP17, TJAP1, TOR1B, ASPM, TTN, KRT40, ITGB7, HTT, NPS, AARS1, RGPD3, L3HYPDH, MRPL38, DMRTB1, SUN2, RREB1, XYLT1, YJU2B, PRPS1L1, STKLD1, ZNF880, TP53I13, CALHM6, MYO19, DNAH3, HSPG2, ACAA1, DCTN4, CYP2A7, ARSA, CETP, ODAD2, DNAAF4, GNAL, FOXM1, SZT2, CACNA1S, ZNF367, MARCHF7, NTRK1, CNTF, PRDX5, GTPBP3, ZAN, WASHC1, FKBP15, TEKT4, OR5M10, MYO5A, DPP4, TMPRSS9, KIF21A, NUCB1, MEOX2, AKR1A1, OR5M11, MYLK, KATNIP, GPAT3, BRI3BP, ETFA, RNF39, ZSWIM6, HDLBP, KBTBD8, CCHCR1, MCM10, MARCHF8, COMP, CLTCL1, CNOT12, FAM81A, SPEG, PRF1, FKBP2, MYH14, DHX34, PDE11A, NIPA1, NDUFV3, LILRB2, DCDC2B, GPR152, OTOGL, RPGRIP1L, MALRD1, COL9A3, CMYA5, TTC3, LBP, OR8I2, IRGC, LOXHD1, PDLIM5, SYNE1, UBASH3A, TCIRG1, ESYT1, SIGLEC10, LAMB2, DACH1, ITSN2, CRLS1, ADPRHL1, LSS, BRCA2, FAM184B, PLCG2, MYO6, FBXO11, HERC1, ACAD8, TRPM1, NOC2L, ANKRD53, UBE3B, BARX1, LMO7, ITIH5, BTBD2, PNPO, ELN, GJB2, VWA8, JAG1, MMP8, DYNC2I2, CUL7, NOP53, TTC22, FNDC3A, ZNF101, EFNA3, RNF213, ME3, CCDC87, SIRT5, GRIN3A, ATG9A, CLIP1, PCDHB4, ELMO3, HABP2, RRP9, FHIP2B, KRT33B, ANO7, SLC26A5, TM6SF1, CCDC7, FOXD4L3, LCE1F, MYO5B, KMT2E, MRGPRX3, NDUFB10, PRUNE2, DNAH12, INTS15, UBTF, C6orf132, SEPTIN4, SDF2L1, BRME1, MDC1, NBPF9, AFG2B, FSCN2, HHAT, ISX, MAFA, MYH7B, TYK2, SLC26A3, SAMSN1, CLIC5, ATP2C2, ATP13A5, UNC93A, CHMP4C, SLC9A8, P2RX7, NOD2, ADAMTS5, ABR, SNAPC3, RHCG, TBC1D5, C1orf105, SVEP1, GOLGA3, SLC17A4, OR8U3, RD3L, ADAMTS2, CHRNA10, OR8H2, IQCB1, DHX58, THSD7A, KRT76, GLT6D1, C3, COL11A1

Column: 12915_2022_1349_MOESM2_ESM.xlsx-Table_S2_hearing_difficulty-Unnamed_5
Genes (153): ELMO3, MEOX2, NDUFV3, KLHDC4, P2RX7, ARHGAP17, TMPRSS9, KRT33B, MYO6, ZNF367, ANKRD53, KRT76, MYOF, ACAA1, NTRK1, ARSA, NOD2, UBE3B, MAFA, TRPM1, SVEP1, CDH23, ACAD8, GJB2, FAM81A, RNF39, BRI3BP, APBA3, NIPA1, ITGB1, FANK1, BTN3A2, UBTF, ZNF880, FKBP2, NOP53, TTC3, GPR152, BSN, TCN2, THSD7A, SAMSN1, ATG9A, PRPS1L1, SLC8A3, STK36, TBC1D5, PRUNE2, DPP4, PRF1, PRDX5, NOC2L, ZAN, LILRB2, SYNE1, DCTN4, TEKT4, CLTCL1, ELN, CHMP4C, SNAPC3, MMP8, CETP, IQCB1, KATNIP, DACH1, PNPO, RRP9, TYK2, DCDC2B, LAMB2, NDUFB10, TTN, TCIRG1, DNAAF4, YJU2B, XYLT1, BRCA2, GOLGA3, CHRNA10, COL9A3, TMC1, CYP2A7, SDF2L1, GRIN3A, DYNC2I2, PKD1L3, MARCHF7, COL11A1, C9orf43, ACP6, FAM184B, MRPL38, SLC26A3, ADAMTS2, ABR, SLC17A4, ADPRHL1, ITGB7, MRGPRX3, ATP2C2, KBTBD8, ZSWIM6, CFAP206, ME3, MYH14, PDE11A, VPS13C, BTBD2, RD3L, KIF21A, FOXM1, ASPM, SLC9A8, SLC26A5, VWA8, FNDC3A, HTT, TGFBR1, FBXO11, CCDC87, RGPD3, DHX58, TJAP1, TP53I13, ESYT1, ZNF101, MYLK, LOC114841035, MYO5B, L3HYPDH, MADD, FSCN2, UBASH3A, HERC1, MARCHF8, AARS1, TM6SF1, CUL7, COMP, AFG2B, PDLIM5, HABP2, CLIC5, CACNA1S, SZT2, LOXHD1, GPAT3, RNF213, MYH7B, STKLD1, ALDH16A1, ATP13A5

Column: 12915_2022_1349_MOESM2_ESM.xlsx-Table_S2_hearing_difficulty-Unnamed_6
Genes (152): CCDC87, ZSWIM6, ARSA, SYNE1, SZT2, FKBP2, SLC26A5, NOP53, RRP9, DYNC2I2, RD3L, ABR, ALDH16A1, MRPL38, FAM184B, KBTBD8, PKD1L3, NIPA1, PRPS1L1, FNDC3A, DNAAF4, CDH23, PNPO, KLHDC4, XYLT1, AARS1, ASPM, C9orf43, BTBD2, TEKT4, PDLIM5, PDE11A, ADPRHL1, MEOX2, ATP13A5, NDUFV3, PRUNE2, LAMB2, TM6SF1, CUL7, COL9A3, BRI3BP, P2RX7, TCN2, CHRNA10, CFAP206, RNF213, MARCHF7, DHX58, ZNF101, UBE3B, BTN3A2, YJU2B, NDUFB10, FSCN2, TBC1D5, HABP2, HTT, NOD2, HERC1, RGPD3, TRPM1, STKLD1, GOLGA3, MYH14, VPS13C, MAFA, ESYT1, TTN, DACH1, IQCB1, ADAMTS2, AFG2B, STK36, FANK1, SLC9A8, ELMO3, DCTN4, MRGPRX3, FAM81A, ITGB7, FBXO11, ACAA1, L3HYPDH, TMC1, MYLK, CACNA1S, MYO5B, DCDC2B, GJB2, ATG9A, KATNIP, GRIN3A, SAMSN1, MYOF, COL11A1, ANKRD53, ELN, TGFBR1, SDF2L1, CLIC5, SNAPC3, BSN, SLC26A3, ZNF880, KRT76, TCIRG1, RNF39, UBASH3A, GPR152, ITGB1, NTRK1, CYP2A7, TMPRSS9, NOC2L, KIF21A, ZAN, PRDX5, MMP8, PRF1, ATP2C2, TTC3, THSD7A, CHMP4C, FOXM1, MYH7B, CETP, MARCHF8, BRCA2, KRT33B, APBA3, MADD, LILRB2, LOXHD1, SLC8A3, COMP, GPAT3, TJAP1, CLTCL1, UBTF, ZNF367, TP53I13, MYO6, DPP4, SVEP1, TYK2, VWA8, ACAD8, ME3, ARHGAP17, SLC17A4, ACP6

Column: 12915_2022_1349_MOESM2_ESM.xlsx-Table_S2_hearing_difficulty-Unnamed_7; 12915_2022_1349_MOESM2_ESM.xlsx-Table_S2_hearing_difficulty-Unnamed_8
Genes (114): ZNF101, UGGT2, RNF213, COL11A1, SYNE1, COMP, ITGB1, BTBD2, SAMSN1, MYLK, DYNC2I2, ZNF367, TAF1D, STARD13, ADAMTS2, BSN, TTN, HABP2, MRPL38, VWA8, P2RX7, FSCN2, GJB2, ASAP1, ZAN, DCTN4, UBE3B, MEOX2, PRPS1L1, BRCA2, SLC17A4, APBA3, RAB42, NOC3L, PCK2, ACAD8, PKD1L3, ARHGAP17, TOX2, SZT2, GPHB5, ATXN7, TJAP1, FOXM1, FAM81A, PRF1, PRDX5, YJU2B, ALDH16A1, MYH7B, RGPD3, SLC26A5, ASPM, AFG2B, KRT76, MYH14, CUL7, DACH1, ESYT1, ITGB7, SVEP1, KATNIP, SLC9A8, TEKT4, LILRB2, TAF12, SLC26A7, DNAH5, CCDC87, HERC1, TRIP11, NIPA1, NOD2, UGT1A8, DCDC2B, TYK2, EPHA8, RRP9, DNPEP, TXNDC5, KIF21A, PDLIM5, LILRA6, ITSN2, MYOM1, RNF39, ADPRHL1, ANKRD53, HSF5, TRPC1, CDH23, FBXO11, SLC26A3, BMP3, ZSWIM6, TBC1D5, MYO6, PRUNE2, SLC8A3, TRPM1, CLIC5, MMP8, NUDT19, GPR152, AARS1, MYO5B, XYLT1, FAM184B, CFAP206, ACP6, LOXHD1, DNAH2, IL17RB, SDF2L1

Column: 12915_2022_1349_MOESM2_ESM.xlsx-Table_S2_hearing_difficulty-Unnamed_9; 12915_2022_1349_MOESM2_ESM.xlsx-Table_S2_hearing_difficulty-Unnamed_10
Genes (54): GPR152, KRT76, MFSD12, CAPN1, NUDT17, SNTB1, SKOR1, CFAP46, IL17RB, KCNK18, TRIOBP, ASPM, CFAP298-TCP10L, AUTS2, SNX21, DRC3, TDRD9, ABCA4, DNAJC10, SLC26A5, ASAP1, TOX2, WDR41, C2CD3, TRIP11, ANO2, TECTA, CFAP298, ZSWIM6, NEB, MYH14, CABIN1, XDH, MYH7, FSCN2, COL11A1, BSN, PCM1, RGPD3, EPB41L3, STARD13, DNAH5, SRRM2, MTCL1, TJAP1, TMTC4, OGG1, NUP153, PAH, MAPK15, PHLDB2, ADAMTS2, PLEKHG5, MEOX2

Column: 12915_2022_1349_MOESM2_ESM.xlsx-Table_S2_hearing_difficulty-Unnamed_11; 12915_2022_1349_MOESM2_ESM.xlsx-Table_S2_hearing_difficulty-Unnamed_12
Genes (29): TECTA, FSCN2, TMTC4, RGPD3, NEB, HTT, BLTP2, STARD13, TRIP11, XDH, TOX2, PAH, TDRD9, TRIOBP, RTTN, MYH7, COL11A1, CUBN, SYNJ2, CEP128, PDCD6, HEATR5A, C2CD3, MYH14, CAPN1, NUDT17, DNAH5, CFAP46, PCM1

Column: 12915_2022_1349_MOESM2_ESM.xlsx-Table_S2_hearing_difficulty-Unnamed_13; 12915_2022_1349_MOESM2_ESM.xlsx-Table_S2_hearing_difficulty-Unnamed_14
Genes (35): CIITA, METTL25, MUC5B, CLTCL1, VPS13C, PRRG4, OR4C46, MLXIPL, TUBA3C, TEP1, JRK, DEPDC5, MFSD12, ANKRD12, MAF, RAD51AP2, NDUFB10, TRIM48, OR4C16, CEP44, CHMP4C, TTN, HSPG2, MRGPRX3, ZNF749, KMT2A, NTRK1, SALL3, LSP1, OR4C15, RNF151, ARMC9, SNAP47, MARCHF8, OR51D1

Column: 12915_2022_1349_MOESM2_ESM.xlsx-Table_S2_hearing_difficulty-Unnamed_15
Genes (153): FER1L6, NOD2, FSCN2, KATNIP, PRDX5, USP35, SLC26A5, AFG2B, VPS13B, SDF2L1, SLC8A3, PRF1, ZNF224, ENGASE, ZNF880, SLC26A7, GMPR2, UBASH3A, GPHB5, SLC26A2, SZT2, MYOF, SFXN5, CYP2A7, STK39, FZD9, LILRB2, APBA3, DNPEP, ATP13A5, ZNF367, GJB2, P2RX7, LMOD3, ME3, MYH7B, YJU2B, MYH13, DHX34, ATP2C2, CBARP, SLC9A8, PAM, ITPR2, GNB3, MPND, UGT1A8, PATJ, ESYT1, UNC13D, MMP10, GAB4, PDLIM5, DPP4, TDRD6, KLHL30, FOXD1, SASS6, CEP63, FANK1, TYK2, DXO, NOC2L, TTN, SVEP1, ASAH2, AGRN, PPP6R2, LILRA6, SHC2, MRGPRX3, DLL3, CAPN10, KIF21A, PCM1, CACNB3, EIF5B, KRT33B, GOLGA3, FOXM1, CHMP4C, ITGB7, NCR3, STK36, FAM81A, DDX52, RASAL1, PNPO, TM6SF1, MEOX2, ABR, KCNH6, CLIC5, TACC2, DNAH14, ASAP1, PAPLN, GRIN3A, COL9A3, BTN3A2, COL11A1, MRPS9, CGN, MAD2L1, DGUOK, FBP2, TOMM20L, KIAA1614, SNAPC3, RNF39, WDR55, ACAD8, NTSR1, GPAT3, ITGB1BP1, PSCA, ADAMTS2, TEKT4, ELMO3, CIAPIN1, NTRK1, PKDCC, PKP3, CCDC87, MYH14, PCK2, STRIP2, XYLT1, RIMKLA, RRP9, ADAMTS10, C9orf43, UBTF, NOB1, MARCHF8, MADD, GLB1L2, ZBED5, MYLK, GJB4, BMP3, BRD4, DNAAF4, ARSA, ALDH4A1, TTC3, ACAA1, SPRY4, TCIRG1, MINK1, IRX4, DNAH12, MAFA

Column: 12915_2022_1349_MOESM2_ESM.xlsx-Table_S2_hearing_difficulty-Unnamed_16
Genes (154): NOB1, RNF39, TTC3, ZNF883, NTSR1, FANK1, MINK1, GJB2, ITGB1BP1, ABR, MADD, UGT1A8, ENGASE, SLC8A3, TOMM20L, UBASH3A, KLHL30, PRF1, ESYT1, MEOX2, ITGB7, LMOD3, ATP13A5, XYLT1, YJU2B, C9orf43, ZNF367, TDRD6, VPS13B, BRD4, MARCHF8, COL11A1, BTN3A2, PAPLN, CLIC5, WDR55, FAM81A, APBA3, TYK2, NCR3, SNAPC3, PCK2, FER1L6, CYP2A7, CCDC87, SLC26A2, GRIN3A, RASAL1, USP35, DLL3, ACAA1, FOXD1, GLB1L2, DDX52, NTRK1, KCNH6, DNPEP, ASAP1, MAFA, CEP63, MYH7B, ZNF880, PAM, ADAMTS10, MYLK, RRP9, KRT33B, TTN, PRDX5, PDLIM5, LILRB2, SDF2L1, SASS6, GMPR2, MYH14, GOLGA3, ASAH2, UBTF, ME3, SLC26A7, FSCN2, AGRN, SFXN5, KIF21A, PNPO, UNC13D, GPHB5, STK36, CBARP, ATP2C2, P2RX7, MAD2L1, GJB4, CGN, MPND, PATJ, STRIP2, DNAAF4, DNAH14, TEKT4, FBP2, NOD2, LILRA6, MRGPRX3, PPP6R2, ZNF224, RIMKLA, ELMO3, DXO, MYOF, GAB4, TACC2, AFG2B, DNAH12, MRPS9, PCM1, BMP3, ACAD8, TM6SF1, ITPR2, PKP3, CACNB3, ADAMTS2, SVEP1, STK39, CHMP4C, MYH13, GPAT3, CAPN10, NOC2L, COL9A3, TCIRG1, SLC26A5, MMP10, SPRY4, SZT2, CIAPIN1, DHX34, EIF5B, SLC9A8, ALDH4A1, PSCA, GNB3, ZBED5, FZD9, IRX4, KIAA1614, PKDCC, KATNIP, DPP4, ARSA, DGUOK, FOXM1, SHC2

Column: 12915_2022_1349_MOESM2_ESM.xlsx-Table_S2_hearing_difficulty-Unnamed_17
Genes (157): SURF6, STX16, KMT2C, ABCA4, LAMA2, UBE3B, TGFBR1, NOD2, H3-4, SLC26A5, MYO5B, STK36, NUMA1, MARCHF8, STKLD1, VPS13A, ITGB7, NUDT17, PLEKHG2, SLCO1B1, PHAF1, YJU2B, CALHM2, PIWIL3, TBC1D5, SERPINB3, FBXO11, UNC45B, RD3L, L3HYPDH, PRUNE2, COL9A3, RGPD3, ZAN, NDUFB10, DEFB128, AARS1, MYOM1, SYNE1, CETP, ITGB1, DHX58, AP1S3, RBL2, HELB, MYH7B, ATP6V0A2, DACH1, TAF1D, TCIRG1, TM6SF1, GPR152, NDUFV3, CACNA1S, BMP2K, SYNJ2, HERC1, GCSAML, EPHA8, PRPS1L1, NTRK1, TMC8, RNF213, HELZ2, IRF2BPL, FOXM1, ADPRHL1, TTN, TSEN54, DOCK2, IGFBP5, COL4A2, HABP2, TCN2, ATXN7, MMP8, CHMP4C, KIF21A, DNAH5, NAV2, ANKRD53, GJB2, ABR, SIPA1L1, ZNF503, ACP6, MANEA, SVEP1, ZFAND4, FXYD4, TXNDC5, TP53I13, LOC114841035, TMPRSS9, OTC, DLG5, THSD7A, LACTBL1, CHRNA10, COG1, CLTCL1, VPS13C, PTPN13, TANGO2, NBEAL1, AKAP13, IL17RB, FRMPD1, FKBP2, CSF2RB, SCRN2, BSN, ASPM, BRCA2, NIPA1, ATP13A5, POLQ, MYO3B, SZT2, PAH, ZNF599, GRWD1, ATG9B, ZSWIM6, NOP53, CUL7, CLIC5, BTBD2, BRI3BP, SCN3A, MYH14, KRTAP4-8, FSCN2, TTC3, STPG4, HGH1, HNRNPA0, ZNF101, EBLN2, HTT, ELMO3, LOXHD1, FNDC3A, TDRD9, ITSN2, AUTS2, ANXA11, ALDH16A1, CDH23, KRT25, KIRREL2, ELN, TMC1, VWA8, MYO6, NBPF3, IQCB1

Column: 12915_2022_1349_MOESM2_ESM.xlsx-Table_S2_hearing_difficulty-Unnamed_18
Genes (156): MMP8, SIPA1L1, CDH23, IL17RB, TM6SF1, ELMO3, DNAH5, NUMA1, CHMP4C, MYO6, TAF1D, FKBP2, DEFB128, SYNJ2, RBL2, SLC26A5, NDUFV3, IQCB1, OTC, MYH14, GCSAML, PRPS1L1, HELZ2, ITSN2, SCN3A, SYNE1, STK36, IGFBP5, RNF213, LOXHD1, BRI3BP, NTRK1, POLQ, UNC45B, TDRD9, STKLD1, ASPM, RD3L, UBE3B, CLIC5, ZNF101, ATP13A5, KRT25, DACH1, FXYD4, ZSWIM6, KIRREL2, ZNF599, MYO3B, ZAN, COL4A2, AP1S3, NOD2, THSD7A, MYH7B, FRMPD1, TXNDC5, TP53I13, NBPF3, HERC1, TMC1, CHRNA10, SLCO1B1, CALHM2, FBXO11, NOP53, TCIRG1, PHAF1, NAV2, TTC3, TMC8, VWA8, PIWIL3, ABCA4, PLEKHG2, ABR, RGPD3, TANGO2, ADPRHL1, STPG4, LACTBL1, COG1, GRWD1, TSEN54, TTN, NBEAL1, BSN, ATG9B, EBLN2, ANXA11, AARS1, CSF2RB, DLG5, ZFAND4, HNRNPA0, ATP6V0A2, ELN, ACP6, TGFBR1, DOCK2, HELB, SVEP1, CUL7, MANEA, LAMA2, CETP, NIPA1, GJB2, TMPRSS9, HGH1, TBC1D5, FNDC3A, FOXM1, STX16, GPR152, ITGB1, VPS13C, ALDH16A1, BMP2K, TCN2, SERPINB3, L3HYPDH, VPS13A, CLTCL1, HABP2, COL9A3, PRUNE2, AKAP13, IRF2BPL, ATXN7, AUTS2, FSCN2, ITGB7, NUDT17, YJU2B, H3-4, MYOM1, KMT2C, SCRN2, KIF21A, HTT, SURF6, ANKRD53, PAH, SZT2, ZNF503, MYO5B, PTPN13, BTBD2, MARCHF8, KRTAP4-8, CACNA1S, NDUFB10, DHX58, EPHA8, BRCA2

Column: 12915_2022_1349_MOESM2_ESM.xlsx-Table_S2_hearing_difficulty-Unnamed_19; 12915_2022_1349_MOESM2_ESM.xlsx-Table_S2_hearing_difficulty-Unnamed_20
Genes (11): FANCA, TRPM1, COL9A3, SLX4, COL2A1, ABHD12, TTN, NTRK1, SLC52A3, POLR3B, DEPDC5

Column: 12915_2022_1349_MOESM2_ESM.xlsx-Table_S2_hearing_difficulty-Unnamed_21; 12915_2022_1349_MOESM2_ESM.xlsx-Table_S2_hearing_difficulty-Unnamed_22
Genes (18): FERMT1, HSPG2, CASP10, RRM2B, ABHD12, ABCA4, NSD1, TTN, PLEC, TRPM1, SLC5A1, NTRK1, PCNT, SLX4, IRS1, COL2A1, COL9A3, GJB4

Column: 12915_2022_1349_MOESM2_ESM.xlsx-Table_S2_hearing_difficulty-Unnamed_23; 12915_2022_1349_MOESM2_ESM.xlsx-Table_S2_hearing_difficulty-Unnamed_24
Genes (8): GJB2, TTN, DEPDC5, SLC52A3, ABHD12, SYNE1, NTRK1, LAMA5

Column: 12915_2022_1349_MOESM2_ESM.xlsx-Table_S2_normal_hearing_lists-Unnamed_1
Genes (623): MAP7, XRCC1, RGS11, KRTAP1-1, ELMO3, CDCA8, ZNF534, RRP36, VMO1, BHLHE22, SHROOM4, MALRD1, WWC1, MSS51, CCDC141, NOS2, DNAH10, C2CD4B, XIRP2, PRDM2, FAM47C, RANBP3L, TRPA1, STAP2, ASCC1, ABCA7, HSPB9, CAV3, SLX4, PDF, DCDC2C, SRP14, PTPN18, ARAP3, NACA, RRS1, SUCLG2, CEP126, PNPLA7, PKD2L1, GCNT2, PIK3C2G, CLCA1, KRTAP16-1, WDR26, NKAP, POLG, GPSM2, NRN1L, ANKLE1, SPTA1, PIP5K1C, DCANP1, CLDN7, ZNF446, SLC16A1, HELQ, C21orf58, SVIL, ADAMTS14, PLBD1, PMS1, KLK10, ITPKB, SEC14L2, DHX8, CCDC17, PCDHB6, ETV4, MACF1, TFCP2L1, FREM2, TAP1, BTN3A1, THAP11, DEFB126, OTUD4, KNOP1, ANKRD36B, KRTAP3-2, RNF215, DPP7, FGF21, MOV10L1, MYOM2, TMEM214, ZNF470, PSAPL1, RBMS3, ATAD3B, EYS, GABRR1, TNNI3, ZFP28, TOP3A, ADD1, ARSD, CCDC90B, FAM149B1, CCDC34, PRR12, OPRM1, SLC15A2, WDR17, ANKRD65, MYO1C, ARMH4, DMD, AFTPH, C2orf76, CENPS, ALDH9A1, MYO3A, C1orf116, BRI3BP, TRIOBP, NIPSNAP3B, C4orf17, AVEN, GEMIN4, KIF4A, SPTBN5, DDX10, TSPAN10, AKAP3, MISO1, RNF17, ZNF77, MLYCD, ADAM30, CENPF, ASCL1, PTPRZ1, BUB3, AKNA, TMEM144, LTBP1, HSD17B4, DUSP16, ZNF92, FGGY, C22orf42, RELN, MICA, HAVCR1, SLC39A3, KRT31, FHL1, LFNG, TMEM179, MAST2, FAM81B, SPANXN4, SEC31B, BCO1, MUC3A, ZNF211, OTUD7A, KCNA7, PPP1R15A, ATP8B1, P4HA3, EPX, FMNL1, PRIM1, IL6R, IQANK1, KRT84, PTPRT, CFAP251, FBLN7, CSPG4, KL, CYB5R2, ZNF683, CENPS-CORT, MTFMT, LAD1, ARID4B, DPH6, PHLDA1, ADH7, CFAP54, KIAA0319, GCK, TMIGD2, HHIP, CDC6, ATP7A, CIMIP2B, FOXF2, PRB4, DNASE2B, TMEM81, SOX1, CITED4, NEURL4, NOTCH4, ELAC2, PHKB, GPR135, PCDHB8, CAPNS1, PREB, FLG2, CYB5D1, COL4A4, TOGARAM2, FAM117B, FAM47E-STBD1, SBNO1, FAM186A, ADAM32, DLGAP5, ITGA11, SLC10A1, DGKK, UBQLN3, LPP, VRK1, ADAMTS8, MORC4, SFTPA2, OR52H1, GUCY2F, AKR1B15, FAM120C, GSE1, CRLF3, TNRC6B, ALLC, SMO, PARP8, EIF2B3, MORN2, DYTN, MIMS2, GRIPAP1, DNAJC28, MOS, ECD, PSG9, ADAM7, KIF1B, SAMD1, TP53TG5, EEA1, TNNC2, MINAR1, SYNPO2L, TTC4, DNASE1L3, DGLUCY, ATAD5, SPC25, TIGD3, AVL9, TTLL1, ADAD2, C4orf50, ALDH1B1, COQ6, EVPL, MUC7, PLEK, HSD3B7, KIAA2012, FSIP2, MMP28, ZFPL1, CTBP2, SORL1, COL26A1, IST1, CACNA1A, CCDC180, OR4D10, MTRR, PLEC, GPR101, LUZP1, CSAG1, SGSH, OTOF, TBX22, HINT1, KDM4A, DDX53, FAM135B, CCDC6, GP6, FHDC1, TUBA3E, CATSPER2, ABCB8, MYO7A, CTU2, GDPD4, AHNAK, XAF1, CARD10, PACSIN3, SYN2, TTC21A, GALNTL5, OR51F1, GPR151, CAPN8, TAS1R3, DNAH1, CALML4, RAD17, WDR90, DNAH7, PPM1F, TRMT2A, F9, LPIN3, WDR86, SGIP1, OCA2, SIGLEC5, ITSN1, IL4R, PNLIPRP3, SIRT6, C5orf52, PLCB1, BCL2L10, FMO2, VN1R1, MRPL27, SCEL, SLC26A4, TMEM229A, MROH2A, VWDE, PDE1C, AOAH, TTN, CASZ1, LAMB1, ARHGEF11, HSPBP1, IFNA10, DRC4, MUC19, OMP, POLR1B, ARHGEF18, GFM2, PAICS, LRRC18, EPHA10, NQO1, SYNE3, MBL2, FAM47E, NOSTRIN, PLEKHG5, GUCY2C, TRIM55, FCRL3, KCNG2, MYOM3, TOP1MT, IQCK, TMEM44, EZH2, PTPRE, CCNL2, SLC16A2, SP140, PRDM12, RRP15, TLL2, H2BW2, ZBTB33, SLC26A11, ABCC11, EFL1, SFTPC, NME4, IFT38, TAAR9, DNAH6, CCDC157, MYO5C, TSPAN6, TJP1, DSG1, CTBS, RELT, CNN2, ADGRL4, ZRSR2, PKD1L3, OLFM1, LCN10, KIF1A, C10orf90, PROSER2, ACSM2A, COL16A1, COL18A1, CROCC2, TAF7L, HMCN1, NUMBL, SCN9A, PRNP, DNAH17, APC2, HNRNPCL1, KDSR, OR1L1, MUC20, PCDHGA8, WWC3, OR2C1, EEF1AKMT4, ARHGEF37, SLFN12L, OR1D2, ITIH1, APOL3, VPS53, KRTAP2-1, SLC38A5, TMEM254, ZFP91, TRAPPC12, PRICKLE3, OR11H6, RFX7, MAZ, CDH23, ZFHX3, SACS, RFPL1, GGN, SOCS7, SLC39A14, NEBL, TYW3, PRKRA, OR8B3, KAT6B, UBR1, ACSM5, COPE, SEC16B, GRHL3, SIMC1, CSMD2, PEPD, WRAP73, EXO1, ITIH4, OTOG, MIOX, TLDC2, CBY2, MYOG, TXNDC16, ATOH8, C16orf96, B4GALNT2, PRDM6, ESYT2, RHOT2, PI4KA, TMPRSS7, PRKCSH, CNTN6, ITIH6, TBC1D32, IFT140, TBX6, RTL9, PRKAG3, ABCA13, MUC17, DDX3X, GLI3, IQSEC1, OXNAD1, KLHL20, PTX4, CTSL, MEAK7, OR4C46, OTC, MAGEE2, RAD52, NAA80, THYN1, PPP1R9B, OSBP2, TRPM3, TEX11, AMPD2, DDRGK1, SRMS, CHRNA3, IFT172, CYS1, DNMT1, MGAM, CABLES1, CFAP70, CYP2C18, P2RY4, OR6K6, TNRC18, LOXL1, HTRA4, MTCH1, LPA, ZNF878, TEP1, TMC2, C19orf33, SLC22A25, ASIC4, MTA1, ZRANB3, MSH3, AGBL1, DVL3, EML2, TTC38, OR2AE1, RAB40A, ZNF414, FER, TBC1D1, FAT2, TMC4, C14orf180, CPEB2, ACSM4, COA6, POMT1, MCOLN2, CLN3, OR8G1, RBM10, OBSCN, SYNE2, FHL5, RSKR, EPG5, GRIN3B, GRK4, MAGEB16, ABCA10, HAUS6, CLN5, MIA2, RAE1, NRG1, CYP24A1, PAQR5, MED15, WBP11, PZP, MAP7D1, DHRS4L2, ANKRD44, SAMM50, NID2, GBGT1, MINK1, GIMAP4, DERL3, TTC29, STPG2, SLC22A10, TEKT3, PLA2G2C, PODXL, MAGEC3, COG4, BRD2, CACNA1F, PIEZO1, IQCE, TRIM49, GNLY, AP1G2, SEC24D, KBTBD13, CPEB4, SH3BP4, PEG3, CPN2, PLD2, VRK3, EIF2AK3, KIF2B, RNASEH2B, BTBD17, TMC6, GPRC6A, NKD1, ESR2, CENPV, BORA, SPATA19, UBL7, TMIE, KRTAP2-2, LILRA4, OR8B4, AFAP1L2, TCERG1, GRID2IP, WDSUB1, NQO2, GFY, GPCPD1, CCDC137
